Paper: PMC10764851
Source: Rummagene, which extracts columns of genes from supplementary tables. Genes are given as human symbols even where the study used another organism, and not in the table's order.

Column: 41598_2023_50594_MOESM10_ESM.docx-3-Supplementary_Table_S4_List_of_primers_used_for_quantitative_polymerase_chain_reactions
Caption: analyzed clinicopathological factors according to RNF31 expression in the background liver tissue (Supplementary Table **S1**)  Supplementary Information 10
Genes (6): SHARPIN, BIRC3, RNF31, RBCK1, GAPDH, IL6
